Paper: PMC4354728
Gene lists read by software from the paper's tables and supplementary files (Rummagene). Names were converted to human gene symbols, whatever the organism studied; row order is not kept.

Column: DM2015-828145.nxml--Gene
Caption: genes with statistical differences in their level of expression through time are displayed in **Table 2**  Differences in gene expression levels through time in 73 B-ALL patientsTime 1/time 2IL2RAIL10CD10CD3DHOXA9PAX5CTNNBGSK3BJAK2FOS1RAPGEF2SORT1HK2DEFA1NOTCH1S100A8nsBCL11ASTAT5OPAL1FLT3RXRABCL2A
Genes (19): BCL11A, CD3D, CTNNB1, DEFA1, FLT3, GSK3B, HK2, HOXA9, IL10, IL2RA, JAK2, MME, NOTCH1, PAX5, RAPGEF2, RXRA, S100A8, SORT1, WBP1L
